Gene lists read by software from the paper's tables and supplementary files (Rummagene). Names were converted to human gene symbols, whatever the organism studied; row order is not kept.

Genes (10): COL4A1, GNB5, IL1A, IL6, LAMB2, NFKB1, PRLR, SGK2, TRIP6, ULK3
Column: Table_5.XLSX-Sheet1-Table_S5_Pig_gene_and_primers_used_in_qRT-PCR
Caption: to the manufacture's protocol. All the primers used in this study were listed in **Supplementary Table 5**  Click here for additional data file

Paper: PMC7546811
